Gene lists read by software from the paper's tables and supplementary files (Rummagene). Names were converted to human gene symbols, whatever the organism studied; row order is not kept.

Genes (1099): MICALL1 MET CORO1C NIBAN1 TCP11 SSH2 PDGFB FCSK CLDN23 RNASE4 HDAC7 CD47 YWHAZ LGALS3 RFX2 NF2 SPINT3 SLC6A6 CCDC34 RUSC2 DDX47 ZCCHC8 ABLIM1 CABCOCO1 NEK6 MRPL14 IKBKB SYT16 BHLHE41 TMEM178B SDC1 LARP1 SDCCAG8 EGFR LIPH SRGAP2 ITGB1 ADK PNMA2 TMEM170B PPP1R1C GLIS2 PPFIBP1 INPP4B SASH1 NFE2L3 UHRF1 GPX1 RERGL BTBD10 SPC24 NOTCH2NLB FASN LMNA GRAMD2A MICAL2 GPRC5A TOP1 BAIAP2L1 PAK2 PDGFC JDP2 RDX AFAP1 ATP8B1 MAEA CNN3 CHP1 SOX17 ANKRD2 HS6ST1 TMOD1 NSUN4 RAB27B DHCR24 ARHGAP23 SMURF1 ETS2 NACA2 AKR1C2 B4GALT5 ETV6 NOG EDC4 CDR2L DAGLB ZBTB7A BBS12 FBXO28 VPS53 BCL6 RPEL1 CYP1B1 PLEKHA7 NCF1 IL1R1 PKD1L2 KIF13A GALNT15 TEAD1 P2RY2 SSH1 SLC4A3 KLHDC4 SAT1 PDLIM5 MUC20 TMEM61 ABCC3 RIN2 MIER1 TNFRSF6B PRICKLE2 XBP1 AKR1C1 CBX8 CITED4 ACIN1 STK17A RAI1 CPM NRP2 ANXA10 NOP53 PHLDA3 GADD45B MAPKAP1 KLF6 RUNX2 KTN1 JARID2 TP53BP2 RAC1 RAD18 PDP1 DST SAV1 VAV2 HOXB1 YWHAE MRPS22 SRGAP2B SP8 PLEKHG1 CAPZA2 ARHGAP27 WWTR1 KCNMA1 CLTC PXN FOXA1 TSHR TUBB6 ABL2 B3GNT5 PEX14 DSTYK ZBTB25 MAL RPL22L1 THUMPD3 RCAN1 KCNS1 FOSL2 TACSTD2 GNE EMP1 ACSL5 C1orf116 TGM2 C2CD3 GPR3 ADAM10 ACTN1 TRIB3 RHPN2 ANKRD11 ADORA2B PDLIM1 OSMR NT5C2 HNRNPC PALM2AKAP2 PRR16 ITPK1 NTM RSU1 DPYD TMEM178A NRG1 TPM4 MRTFA PLXNA2 CHKA MATCAP2 FAM241A ADAMTS12 ITGA3 SYCE1L ELF3 MAP3K13 SEPTIN9 PC THRAP3 CAST LRIG1 PTP4A2 CDH26 SCARB1 KANSL1 CDC7 SAP30BP SDC4 TRIM31 BCKDHB S100A11 HSP90AA1 EDN1 TENT4B MAGIX TMOD3 GNAI1 MARK2 ESYT2 EPB41L1 SLC22A3 SEMA3E PLCG2 CARD10 CFAP126 MLXIP ARHGEF12 HK1 UBE2I LTBP2 LHFPL6 ADAM9 CD9 PACS1 PLAAT2 DCLK2 PUM1 FOXK2 THADA BASP1 FNBP1 NHSL3 FERMT2 TXN2 DNAJC15 PHYHD1 PIK3C2G MGLL NUAK1 FHIT APBB2 ZBTB18 RANBP3L FRMD4A CORO2A ATP9A FPR3 PKP4 TGFBI MTAP ALG10B RAB11FIP4 MAP4K3 IGF2BP1 CTNND1 CLIC5 CRCP EID3 ETS1 SCHIP1 CTSB RTKN2 PWWP2B CAV2 HES1 AHNAK JAK1 FZD2 PARD6B BIN1 ELK3 CAP2 MYH9 NIBAN2 KYNU IER2 SDK1 HAS3 EHF ID1 PHLDA1 SEC14L1 GDNF CDK6 DYRK2 PPP1R15B TMEM45B SNTB1 SLC45A4 SPATA9 KLHL35 XIRP2 WNT11 LAMA3 GNA12 WWC2 DPP9 MAP7D1 LSM3 BAG4 EML4 AGR3 SPTBN1 PGD ARHGAP40 STK39 ADCY10 FGFBP1 SHB PRKCI CP DEPTOR C1orf105 ECT2L SMURF2 MB CLIP2 CST6 CEMIP SLC17A5 IER5 DKK2 TACC2 ANK3 PTTG1IP MYO18A CREB3L2 SLC1A3 FAM9C NFKBIZ REP15 ARID5B LITAF MTHFD1 ZMIZ2 ARHGAP24 NT5C FILIP1L TMCC3 PDGFRB PCK1 DEDD2 SETD5 TTC22 MRPL33 AGAP3 MGAM2 ABCA4 ME3 FLYWCH1 HMGA1 NEUROD1 MPRIP IL18 CAB39 SLCO3A1 SHROOM3 LPIN2 SLC7A11 NUDT6 ACP3 CHST3 DNAJB13 MOK MLPH NCOA3 MACF1 DGKD TMEM212 LPP TPD52L1 ZFP36L2 CYB5B CRYGN TGFBR3 DUSP6 ZBED11 F5 ALG10 DAPK1 CDA PTK2 IRF1 GNA14 SERTAD1 C6orf132 CELA3A ZNF699 GDF15 S100A10 AKR1B15 CHIC2 LIFR CXCL8 CYP26B1 GTF2IRD1 ARF6 THSD4 CLPX GNGT2 ROCK2 SLC25A37 IGFBP3 GPR137 LAMC1 CSMD1 CEACAM3 CREB3L1 HS3ST3A1 FAM107B AGPS TRIM2 SPATS2L DAAM1 PHLDB2 ANXA2 SYNE2 APBB1IP EEA1 RARB TFPI PPP1R12B CTBP2 CDH2 PLEKHG6 MTCL1 CLDN16 PDE4D TRHR TLR5 FSTL1 NFX1 ABHD10 TRMU TOB1 HK2 SH3RF1 PRKAG2 SEMA3D TGFA DTX4 ANXA4 SLC16A5 NTMT1 SLC35A3 PHF20 CELF1 FMNL2 LEO1 KRT78 ERG UTRN GSR PTK2B ECE1 SDC2 PITPNB EPAS1 EPS8 HNF1B RIMS2 IFNGR2 NHERF1 PEDS1 SLC45A3 DAP ARHGAP35 MCTP2 ZFP82 NFIB PRSS12 CXADR HECTD1 VRK2 COQ2 CAPN2 CDCP1 PGCKA1 MYOF MEPE MRPS10 COA8 CUX1 FRYL HMGXB3 CSNK1G3 ZNF430 TSPAN15 SERP2 ANXA11 PLEKHA2 CTAGE1 UBE2V1 LIMS1 UTP11 SPTLC2 FGF3 KAZN H3-5 CRK P3H2 TRIM8 NR2F2 LMNB1 PLAUR GCNT3 FAM3C CDIN1 MALL EFNA5 NT5DC3 CEP295NL PLEKHG3 PTPA RUBCN ONECUT2 DNAJB1 TJP2 PHACTR4 PLD1 ZNF217 TGFBR2 ZBED2 SGCE SLC35B4 SORCS2 CLIC4 UBE2H CHST6 ARHGAP32 GXYLT1 RAB11FIP1 RASAL2 LASP1 SMAD6 ABLIM3 ZP3 CIC NCOR2 CFL2 SPIDR MBOAT7 SRGAP1 CRKL SLC38A4 TDP2 CDC42BPG CBL ZC3H4 DNAJB11 CDC42EP4 PSKH2 CSF1 SLC4A7 ARHGEF28 PIK3CB SPIRE1 DRC10 PROC KIF13B AMOTL1 POMZP3 ERCC1 SUN1 STOX2 YAP1 AFF1 LMO7 BRD4 ARHGAP12 EDN2 SMPD3 NMNAT2 MSR1 TRIM37 FLNB ERBIN CDK17 TLE1 ASB4 IRAG1 HCAR1 SBNO2 SUSD1 RNF185 KRT7 TRIM55 NUP93 GLI2 YTHDF3 TMEM245 FOSL1 C15orf62 TRAK1 ADCY5 SEMA4B FMN2 HSD17B3 FAM50B LIMK2 FAM133B BCAS4 PRSS2 ABHD2 WNT3 DYNC1H1 NDUFV2 SLC25A51 IRAK2 DEK PAX8 PHYHIP PTPN14 CCDC81 FNDC3B PFDN1 PTGIS TNFSF18 ARHGAP17 TNS4 ELF1 NRM ARHGAP18 FRMD6 ZNF629 LMOD3 IRF2BPL ANGPTL2 VPS37B FGD4 VCL GAREM1 IL7R NRP1 XCR1 CDKN2AIP HEG1 SP3 ABCC4 NLRC5 UGT1A6 MTCL2 CTNNA1 EPS8L3 HPCAL1 NCF2 NABP1 CDH1 APOLD1 ADAM17 ZNF658 CLIP4 OPHN1 MARCHF10 BCL10 ATXN2 MED15 MOSMO ABTB2 ALPK3 ACTN4 TMC1 FAM25G KLF5 SNAP29 ZDHHC7 ASAP2 PLAU FAT1 TMCC1 GABRP ANKFY1 OSBPL9 LRRFIP1 WNK1 EXT1 CRIM1 UGDH SLC2A1 AHDC1 GLS SCIN VXN ANXA3 KRT19 FBXO33 ALCAM NUAK2 RUNX1 STS LRRC8D CUEDC1 PRKAB1 AP1B1 CCDC80 CLMN OXSR1 HDAC2 PTPRZ1 CDV3 SIPA1L1 GJC1 STXBP6 EPHA2 DKK3 AP2M1 SEPTIN10 EFNB2 ATP1B1 RAD51B FCGR2A ANKRD33B WNT2B MSL2 PISD AKR1C3 HNRNPF EDAR WWC1 SLC15A1 IRF2BP2 KRR1 CMIP SCAND1 FHDC1 RAI14 CEACAM6 MCFD2 KNOP1 CERS6 ADGRF1 DDAH1 EFCAB11 LRATD2 P3R3URF DUSP5 FEZ2 ZNF431 NNMT VDAC2 ST3GAL2 PTPRC JMJD1C NOTCH2NLA CFAP251 BMAL1 MUC4 HYI BCL3 PLCB4 NAA20 DNMBP OSGIN2 RIPOR3 PML DLC1 PRDX5 KIAA1217 MYC PBRM1 ZNF83 TBCE CARM1 CD200 BTC NAV2 PPTC7 NCEH1 TMED10 CD2AP RMI2 ZFP36 BMP1 LBR ADAMTS6 SPP2 MB21D2 ITGB1BP1 PLCD3 PKP1 CTSC PARD3 FTH1 CD55 OR1M1 CDKN2A SNX33 GOLM1 FRRS1 ATP1A1 MMP28 NECTIN1 MED13 TNFRSF1A ITPRID2 CPA6 CEMIP2 NENF APP USP10 RND3 KIF3C HSPB1 PPCDC ARHGEF17 AGO2 RMND5A LSM2 SOX13 RREB1 LTBP4 NSMCE2 SH3GL1 TM4SF1 TMEM230 PRDM1 KIAA0232 MAST4 ATXN10 B3GALT5 RPS6KA2 MBNL2 NSD1 GLIS3 HKDC1 PTPN1 ABL1 BCAR3 MBP GALNT2 ZNF608 LHFPL2 H4C8 UBE2K XPO6 SRP9 MSX2 TRIB1 JPT2 SLC28A1 NYAP2 RBM47 PRSS23 ST14 TSC22D2 SLC9A8 IFNGR1 JADE1 RASD2 OSBP2 COMMD7 RBMS2 AFDN TCF7L2 TMC5 LRP5 CAV1 ENSA TKT CDH12 TTC39A TEX44 ANXA1 FIGN RGS1 SLC2A2 ANKRD50 PFKP KDR TTC8 METTL4 ARHGAP29 SYT14 PYGB FHL2 MAP3K14 MNT MMD UBE2D2 MTUS1 CUL4A BCL2L10 TM4SF20 DAW1 TRIO STK24 ZFP36L1 HOXB3 PTPRO NOL4L PIP5K1A DUSP1 KRT20 ITGB5 CSTB TBC1D2B LDHAL6B IQGAP1 FGD6 TTLL4 TBC1D8 GPR37L1 FOXN2 BTD SEMA3C NFKBIA PALLD OSBPL3 CDH6 UBE2G1 CSNK1E SACK1C RHOF TNS3 ZSWIM6 MYEOV COBL LSM4 SNU13 RASA3 GNB1 DCLK3 EYA1 KCTD4 FOS ATL3 CCDC12 NEDD4 KLF13 GRAMD2B RPL27 ALDH1A1 HIVEP2 TRAM2 NEDD9 BAIAP2 KRTAP4-6 PSAP PLEKHF2 NDST1 KLHL31 RTN4 NRIP1 FOXL1 CLIC1 PRSS8 WSB1 BTBD16 FOLR3 LETM2 FTO KCNIP3 RAP2B ATP2A2 MRPS24 UTP25 RGPD6 LBHD2 QSOX1 OXR1 AKAP13 STK40 CDC42EP3 CELSR1 MARCKSL1 SGK1 MALSU1 CMTM7 TIMP3 ABCC1 F2RL1 EFCAB14 MTSS2 TMIGD1 NFIA CYP24A1 DLD STON2 ID3 DDA1 NT5E DCBLD2 PMEPA1 PTPRJ CBLB STPG4 AMIGO2 C6orf141 CCN1 PLXNA1 MYO10 LENG9 MAP4K4 FJX1 TNIP1 ABCC2 MAL2 SMAD3 DCP2 GSK3B PAFAH1B1 ADRB2 B3GALNT1 ATXN1 EYA4 MTHFD2L ZNF486 GSDME EEF2K S100A6 YWHAG EYA2 POLI RIPK2 LBH LTBP1 DUX4 PSME4 SAMD4A GFOD1 SLMAP GNA13 SH2B2 SOCS3 CYTH3 ERRFI1 LYST SERPINE1 ANO6 LRRC36 CTNNBIP1 LIMCH1 BDNF MED4 CNIH3 HRH1 SLC20A2 CDC42SE2 CCIN KRT80 CCDC112 PLB1 EVA1A SERTAD2 STAG1 KCMF1 PACSIN2 PDE1C DDIT4 MARK3 CAVIN1 ATP10B DUSP7 TANGO6 GDA SLC35F5 RRAS2 SLC2A9 PARVA PCDH7 B3GALNT2 PTPRM ITSN1 SIPA1L3 ITCH DNAJC5 FBXW10B RBBP8 MAP4 KPNA1 TCIM NLN ATP6V0D1 IL40 PTPRK FNIP2 MFSD12 SLC22A16 RGS12 KICS2 STN1 OGDH EGLN1 MCU
Column: ADVS-10-2304638-s002.xlsx-Table_S1_SEs_of_High-grade_OC-Nearest_Ensembl
Caption: including 1651 in HGSOC, 1038 in OCCC, and 744 in OEC (Figure 1B; Table **S1**)  Supporting Information  Click here for additional data file

Genes (1101): CUX1 HES1 GNB1 SP8 GLIS2 CTBP2 FAM241A CSTB STK17A FAM3C MARCKSL1 RAD51B C1orf105 HSP90AA1 RAP2B ADAMTS12 PRRC2B SPIRE1 SEMA4B MIER1 CRYGN NYAP2 ID1 LRATD2 S100A6 ARHGAP27 DKK3 AFF1 ABHD10 GLIS3 RMND5A PLCB4 FOLR3 TTLL4 IER2 BAIAP2L1 FLNB IGFBP3 TOB1 SERP2 MET TBCE NTMT1 PALLD BCAR3 PACSIN2 TTC22 FBXO33 PSME4 SAMD4A XPO6 FAM50B MALL SSH2 MAL2 KICS2 FBXO28 MRPL14 RDX BCL6 KIAA1217 FAM25G GXYLT1 TXN2 TJP2 ERBIN KTN1 KPNA1 ABL1 LYST NOTCH2NLA NHERF1 ZNF486 ASB4 UGDH MPRIP BHLHE41 S100A10 NHSL3 DCP2 DCLK3 NDUFV2 NNMT SEMA3E PRKCI GNGT2 BBS12 CLIC5 ZFP36 ARF6 SCIN UBE2I SCAND1 OSBPL3 HYI SHROOM3 MSL2 PDP1 B3GALT5 MYEOV BDNF DDIT4 CAPZA2 HDAC2 RGS1 PRR16 HAS3 ZCCHC8 PLCG2 FZD2 NT5C2 KDR MMP28 EPAS1 TMOD1 ARHGAP23 INPP4B CD55 DDA1 TPD52L1 XIRP2 JDP2 NOTCH2NLB IKBKB LIFR ZNF431 MOK HS3ST3A1 ANKFY1 AKR1C2 LMNB1 TCP11 CSNK1E ME3 RIMS2 PUM1 SLC17A5 LIMS1 GNA14 BMAL1 SDCCAG8 QSOX1 MAP3K14 EPS8 NUAK2 IRF2BP2 SNX33 MATCAP2 IRF1 SMAD6 ITPRID2 SPIDR CDKN2A OR1M1 SNU13 PALM2AKAP2 SHB ABLIM3 NOG PKD1L2 RFX2 HSD17B3 YTHDF3 ATL3 ZNF658 DDX47 RPL27 PIK3C2G FNBP1 AP2M1 PLEKHA2 MAP7D1 APBB1IP SPC24 HS6ST1 FRYL GABRP TNIP1 RAB11FIP1 KLF13 SEC14L1 MTCL1 H4C8 DCLK2 DPP9 ETS2 NT5C WWTR1 STS CYTH3 NAA20 FBXW10B TFPI SMPD3 WNT2B JADE1 ANXA10 TMOD3 CLPX ADK TEX44 CHIC2 WNT3 FHDC1 FOSL2 LRP5 HRH1 TNS3 HSPB1 TACSTD2 BTC IRF2BPL USP10 ABL2 PSAP NABP1 AHNAK PTPRC DNAJB11 NCOR2 NUDT6 C6orf141 DGKD GPX1 SYCE1L TENT4B HDAC7 FTH1 THRAP3 EYA2 CIC PDE4D KAZN FAM9C SLC2A9 GNE MCU NFE2L3 SLC6A6 FGD6 FMNL2 TACC2 SLC7A11 PHF20 MBP CXCL8 KYNU ENSA APOLD1 KCTD4 GRAMD2A PITPNB PHYHD1 KLHL35 SAV1 SLC4A3 CCN1 CDK6 VPS37B MOSMO VAV2 PRSS12 DEDD2 PEDS1 SLC9A8 AKR1C3 ABHD2 GADD45B ROCK2 ERRFI1 CTSB ELK3 AFDN AP1B1 IL18 YWHAG RNASE4 GALNT15 FRMD6 CD2AP TSPAN15 FAM133B KRT20 CABCOCO1 FHIT MAGIX TRIM8 RNF185 WSB1 SLC20A2 TP53BP2 SAP30BP CERS6 TMED10 HK1 JPT2 PLB1 ACSL5 LMO7 GSDME F5 PTK2B NLN NOL4L NFIB CEP295NL IFNGR1 ZBED11 CELF1 ECT2L EYA4 ATP6V0D1 LIMCH1 TEAD1 RTN4 FJX1 YAP1 LIMK2 PPCDC EFCAB14 PLEKHF2 FCGR2A SLC38A4 WNK1 PDE1C EMP1 SLC16A5 DEPTOR CHKA AFAP1 BTBD10 SH3GL1 BCL3 MAP4K3 GOLM1 RGPD6 PFKP COBL NUAK1 SLC45A4 CDA TUBB6 CNN3 ITSN1 BCL2L10 RERGL NENF TMEM230 CCDC34 DST MAP4 CXADR MSR1 ALPK3 CTNNA1 CFAP251 STK40 ITGA3 OXSR1 LEO1 CDH2 YWHAZ PLEKHG1 NDST1 LRRC8D NIBAN2 RUNX2 FMN2 TGM2 SPP2 CBL SMAD3 LBHD2 FGFBP1 CRKL SLC25A37 LPP NRP1 SLC35B4 SRGAP1 GFOD1 NECTIN1 SDC2 CP DYNC1H1 HOXB3 SH2B2 SSH1 CAV2 PGCKA1 ETV6 ITGB1BP1 SLC35A3 TANGO6 ONECUT2 FPR3 AGO2 LRRC36 CHP1 GJC1 ARHGAP32 MEPE SCHIP1 DTX4 RASA3 NCF1 CDK17 CNIH3 UTP25 MYC DUX4 EPB41L1 HNF1B CDR2L LTBP4 NEK6 CARM1 STK39 ANXA3 GPRC5A SLC1A3 PIK3CB KCMF1 SLC2A1 ITGB5 CUL4A IL7R SRP9 HOXB1 UTRN ECE1 MGLL CREB3L2 CD47 NACA2 ASAP2 FCSK DAAM1 PRICKLE2 FCGBP PBRM1 TRIO PNMA2 BTD SNTB1 PKP1 BIN1 SYT16 MBOAT7 CYP26B1 EEA1 MRTFA NRM TMEM212 BASP1 PKP4 CAV1 MRPL33 MED15 JAK1 MSX2 RAD18 PRSS2 ADAM10 UGT1A6 NEDD4 CYP24A1 CTSC DKK2 GTF2IRD1 IQGAP1 AKR1C1 CLTC PIP5K1A ANKRD11 ANXA11 MAEA FGD4 HK2 LGALS3 H3-5 ABCC4 NEDD9 FOXL1 FILIP1L NF2 LBR SGK1 EGFR IFNGR2 MRPS24 IRAG1 PLEKHA7 NCOA3 ATP1B1 RBMS2 ZNF217 SIPA1L1 TMC1 TIMP3 STON2 SPATS2L SYNE2 CELA3A RAI14 COQ2 PAK2 PDGFRB PYGB PRKAG2 SEMA3D ETS1 KRT7 ZBTB7A SASH1 ST3GAL2 PGD ARHGAP35 NRG1 ACTN4 SUSD1 CCIN SLC28A1 ARHGAP17 CLIP2 ATP2A2 EID3 KNOP1 CBX8 BTBD16 HPCAL1 FLYWCH1 MRPS10 ALCAM UBE2D2 F2RL1 CDH26 TRIB3 TMEM178B PTP4A2 LHFPL2 ABCA4 ABCC3 CEACAM6 PPFIBP1 AHDC1 DNAJB1 RSU1 PHACTR4 DLD EDC4 TNS4 PARVA KRR1 NIBAN1 SLC25A51 CDH12 CHST3 TMC5 ATXN2 MAL CDC7 ITPK1 PPP1R1C SGCE CTNNBIP1 PTPRM TKT FIGN ATP9A MAPKAP1 CAB39 FAM107B HEG1 ELF1 CITED4 ARHGEF28 CBLB RPS6KA2 CLIC4 LMNA MICALL1 TSHR KLHDC4 UBE2G1 GPR3 ADCY5 SUN1 TOP1 DAP CRIM1 TMEM61 KRT78 RAB27B ZP3 PEX14 ANKRD2 GALNT2 PISD CREB3L1 RUNX1 MYO18A TBC1D2B TMCC3 TGFBR2 CYB5B GDA KRT19 ZBED2 EFNA5 B3GNT5 MARK3 SERTAD1 SP3 ADORA2B BCAS4 CTNND1 TMEM170B SIPA1L3 LHFPL6 TGFA NUP93 ZDHHC7 FTO BAG4 FRRS1 CFL2 IL40 SLMAP SPATA9 CDH6 RIPK2 RPL22L1 REP15 SORCS2 UBE2H DHCR24 FSTL1 TNFRSF1A SLCO3A1 EDN1 NRP2 ANO6 MICAL2 TMEM245 RCAN1 SACK1C MAST4 CRCP B3GALNT1 PRKAB1 ELF3 THADA CRK GLI2 SPINT3 ARHGAP40 P2RY2 FOXN2 SLC4A7 ATP1A1 WWC2 EDN2 KRT80 SCARB1 ZNF629 TTC39A VXN CDC42SE2 ABCC1 CDC42EP4 SOX13 CLIC1 STK24 CMIP PAX8 MUC20 ARHGAP18 MNT DAGLB RASD2 IER5 ID3 HMGA1 GRAMD2B FGF3 SBNO2 KIF13B FEZ2 MB21D2 TRAK1 CUEDC1 CLDN23 ARHGAP12 ZNF699 ADCY10 TLR5 RANBP3L PTPA CTAGE1 P3H2 GDNF PHLDA1 PLEKHG6 PARD6B ZMIZ2 PTPRJ TCIM EVA1A LARP1 STAG1 OPHN1 MAP4K4 ABTB2 THSD4 C2CD3 PLAAT2 SLC45A3 STXBP6 MB BCL10 DDAH1 CD200 NEUROD1 KIF13A PTGIS RBM47 ZNF83 ZSWIM6 JMJD1C RND3 SEPTIN10 PHYHIP FASN MAP3K13 LBH PROC CARD10 JARID2 BAIAP2 LETM2 SOX17 MBNL2 TRIM55 CORO1C PRDM1 LITAF NT5E RBBP8 IGF2BP1 MLXIP SRGAP2 ANXA4 RAI1 UBE2V1 MED4 CLDN16 ANGPTL2 RRAS2 ALG10B TGFBR3 DUSP5 ZNF430 ZNF608 CMTM7 CD9 CDKN2AIP TM4SF20 UHRF1 FOXA1 LDHAL6B RAC1 TBC1D8 TRIM2 NSD1 ZFP36L1 PMEPA1 PRDX5 MTUS1 UBE2K STOX2 AGPS ATP8B1 AKAP13 BCKDHB KRTAP4-6 PWWP2B FOSL1 CSNK1G3 LMOD3 ARHGAP29 SLC2A2 POLI DCBLD2 CDC42BPG NMNAT2 TMEM45B CORO2A SEMA3C PFDN1 NRIP1 TMIGD1 DNAJC5 CSF1 CEMIP SERTAD2 AGR3 STN1 PC S100A11 CPM POMZP3 FNDC3B TRHR MYOF TMEM178A DUSP7 ADAMTS6 PDLIM1 BRD4 CELSR1 CYP1B1 TLE1 HMGXB3 PAFAH1B1 CAPN2 CEMIP2 OSBPL9 GAREM1 CLIP4 KLHL31 MED13 KCNMA1 STPG4 CSMD1 TPM4 MFSD12 MARK2 ZC3H4 NOP53 CHST6 LASP1 RPEL1 FHL2 B3GALNT2 SLC22A16 CLMN KCNS1 PARD3 LTBP1 YWHAE ATP10B ABLIM1 NLRC5 MYH9 AMOTL1 B4GALT5 TNFRSF6B GPR137 RUSC2 OSGIN2 TBC1D7 NCEH1 GSK3B ARHGEF12 RREB1 WWC1 DNAJB13 VDAC2 PLD1 LRIG1 XBP1 CPA6 DUSP6 FAT1 SMURF1 SLC35F5 ATXN1 TNFSF18 AMIGO2 HECTD1 KLF5 CDCP1 RASAL2 HCAR1 SOCS3 SETD5 PTPRO VPS53 RTKN2 GNA13 TSC22D2 GNAI1 GCNT3 MLPH SYT14 ANKRD33B NCF2 SDC4 SNAP29 DRC10 TMCC1 NFKBIA ACIN1 DLC1 CAP2 DPYD TTC8 NR2F2 SPTLC2 ANK3 RAB11FIP4 ITGB1 EYA1 IRAK2 ANKRD50 P3R3URF PRSS8 PLEKHG3 CCDC112 PTPRZ1 PTPN14 KCNIP3 DAPK1 GSR PDGFC DEK MCFD2 NSUN4 CAST GLS FOS ERCC1 LAMC1 PDLIM5 FOXK2 EML4 ZFP36L2 MTAP RUBCN NFKBIZ SLC15A1 RGS12 C15orf62 RHOF ST14 LENG9 ADGRF1 PTTG1IP DNMBP OSMR COMMD7 EFNB2 ESYT2 GDF15 IL1R1 PCDH7 EGLN1 KANSL1 ERG CDH1 MACF1 TRIM37 VRK2 RARB TRIM31 RIPOR3 HKDC1 EPHA2 ANXA1 MUC4 PCK1 SAT1 LSM3 SRGAP2B MTHFD1 FRMD4A PLCD3 CDIN1 PTPN1 LTBP2 OGDH CDV3 AKR1B15 NTM TRAM2 ITCH PHLDB2 CST6 ARHGAP24 PRSS23 HNRNPF PLXNA2 TDP2 GNA12 MTCL2 PSKH2 SDC1 TGFBI SMURF2 ABCC2 LAMA3 C6orf132 PXN NFIA MTHFD2L ANXA2 SPTBN1 EPS8L3 COA8 DAW1 LSM4 EFCAB11 PACS1 UTP11 NAV2 WNT11 ZBTB25 PPP1R15B ATXN10 CCDC80 CCDC81 CCDC12 CFAP126 OSBP2 MGAM2 KIF3C OXR1 XCR1 HNRNPC APP DYRK2 ALG10 VCL ADRB2 SDK1 ADAM9 TM4SF1 FERMT2 CAVIN1 ALDH1A1 ACP3 DNAJC15 RIN2 ARID5B LIPH LSM2 ADAM17 CDC42EP3 HIVEP2 PLXNA1 LRRFIP1 PTPRK SERPINE1 THUMPD3 DSTYK BMP1 ACTN1 GPR37L1 MCTP2 TCF7L2 ZBTB18 AGAP3 MALSU1 C1orf116 ZFP82 PPTC7 NT5DC3 SLC22A3 LPIN2 PML TRIB1 KLF6 APBB2 METTL4 PDGFB RMI2 EXT1 NFX1 EHF SH3RF1 KIAA0232 TRMU NSMCE2 PHLDA3 MMD MTSS2 PTK2 CEACAM3 ARHGEF17 MRPS22 PPP1R12B MYO10 EEF2K FNIP2 EDAR RHPN2 PLAU DUSP1 PLAUR SEPTIN9
Column: ADVS-10-2304638-s002.xlsx-Table_S1_SEs_of_High-grade_OC-Gene_Name
Caption: including 1651 in HGSOC, 1038 in OCCC, and 744 in OEC (Figure 1B; Table **S1**)  Supporting Information  Click here for additional data file

Genes (666): TCP11 CLDN16 EVA1A ST3GAL6 FRMD6 SLF2 SMAD3 FKBP1A NFIB HDAC9 NOTCH2 PTPN3 RBM15B PIK3R1 CALM2 FAM9B NCEH1 PARD3 TIMP3 COL21A1 SUCLG2 PTP4A2 MLPH KCTD5 WWTR1 JMJD1C CSNK1A1 SPTBN1 EID1 CHAC1 ATP9A PTPRJ USP22 DUSP26 FRMD4A FAM171A1 EEF2K SEMA3C PTX3 ELOA ARHGAP18 KLF7 TGFBR2 TRIM44 GJA1 TOM1L2 SIPA1L3 MKNK2 BTC MOK SAMD4A ERRFI1 SDCCAG8 FEZF2 LRTM2 ARPC5L MAP3K14 FNDC3B STK40 CLCF1 GPAM WWOX PBX3 ADAMTSL1 ADAMTS12 NOTCH2NLC NKX2-6 LACTB TSPAN14 VAV3 FAM133B LRRFIP2 OSBPL3 DYNC2I2 YTHDF3 EPAS1 PCDH10 BZW1 CLDN23 RRAS2 ASB7 TOP1 OPA3 SEPTIN2 IRF2BP2 SRGAP2B REPS1 ITGB3 ZNF41 CRYZ ZBTB38 TSC22D3 FLYWCH2 EEF1A1 ADAMTS6 CMTM7 SNRPA ARHGAP35 CARM1 YY1 CD59 NAA20 LOC728392 OLIG3 ARID3B NFKBIZ DGAT2 RCOR1 COLEC12 GBE1 SLIT2 PLAT PDE1C SEMA3D CDCP1 IER3 RND3 SLC29A2 PDE4D CFAP126 BCOR SEMA4B HAS3 UBE2V1 HMGN4 RARB IER5 ALKBH5 VCL MYH9 TRPS1 MEOX2 ERCC5 MTCL1 NOTCH2NLR SMURF2 DAPK1 CRIM1 MGAT1 HNF1B ARSJ NAV1 ANTXR2 SAP25 INSYN2B OR51B4 FILIP1L SCAND1 CAAP1 DNMBP HIVEP3 NRIP1 KCNH3 SH3RF1 MGLL ANKRD18B STK39 KLHL13 STX10 PXN MYL12B ARHGAP29 SULT2B1 PSG5 NEK6 CCDC8 GLI2 MBP COL26A1 TNRC6A PRPF40A POU1F1 EIF3B DUSP6 ABL1 FASLG CFAP251 SOCS3 SMIM19 STPG4 ITGA2 ANK3 ALG10B POMZP3 ANPEP TXNRD1 MED15 NOTCH2NLB NPLOC4 TMSB4X LAMC1 SSBP4 ABCC4 FZD1 LAMB1 ASCC1 ZDHHC7 EIF4B RPP38 CAV1 EGLN1 PLOD2 KLF6 NME4 BTN3A2 SPIRE1 METTL2B ABHD2 RSU1 P2RY6 FST SLC25A19 ZBTB4 PTCD2 TOX2 RCOR2 PITPNB RIN2 SSH2 SRSF3 YWHAG GLS OGA BICC1 ACTN4 KANK1 RBM47 RGS1 POC5 NOP53 CREB1 CTSB SLC4A7 PTPN14 P3H2 RUSC2 VXN NMNAT2 SP1 TBC1D5 PHF1 RREB1 SCHIP1 ZSWIM6 CDC50B PFDN1 RASSF10 ZNF789 TMEM170B MTAP MYH15 PFKP NPEPPS REP15 STAM BTRC CCDC80 CDKL1 DDX10 PSG7 LPP ASAP2 MOSMO VEZF1 EMP1 IKBKB MEIS2 FEZ2 LPIN2 LASP1 TENM2 IGF2BP1 ATP2B4 ANO10 CDH5 BAZ1B ATXN7L1 GALNT4 FGF1 NFIC QPRT TK2 FBP1 TP53BP2 TRAM2 SGCE FLNB PDCD1LG2 HAVCR1 RASSF8 PTGES3 OAZ1 SQSTM1 AFAP1L1 CCDC190 TUBB6 TRERF1 GNPNAT1 FGD4 ATG7 PEG10 KLF2 BMPR1B NOX4 TMSB10 DIP2B SPIDR DST BLK PLXNA2 CFAP54 NRP1 GPRIN3 CXCL8 PLEKHA2 STN1 CAPN2 ITPRID2 RANGAP1 SASH1 SLC25A51 VEGFC WDFY2 C1orf105 WWC1 GALNT2 PDGFC TRIM55 MET SPATS2L FZD4 CDH13 CARD10 MITF TKT MYO10 ALCAM CCND2 RGMB CHORDC1 MRPL33 PPARD ATP6V0A1 CCDC12 MMP16 ENPP1 SYNJ2 SLC2A1 HIVEP2 PLXNA4 NMBR SH2B3 XRRA1 CDK6 ZNF398 DDAH1 SACK1C FAT1 QSOX1 MACF1 KCNJ15 TGM2 MYLK MADCAM1 RUNX2 DLGAP1 DKK3 ZNF608 LRATD2 TRPM3 ARMCX2 ACACA SLC16A6 ADGRV1 HMOX1 FERMT2 PRKAG2 DUSP5 SPRY1 ATP11A CLMP SEPTIN11 HMGA1 EFNA5 REPIN1 RRP15 RDH10 MEAK7 FGF5 CSGALNACT1 RAB8B NEDD4 PKIA MYEOV CPS1 CD24 ARMC9 MYOF SZRD1 ARHGAP22 EPB41L3 HNRNPC KCTD4 ME3 TBC1D23 RPS25 KRR1 COL13A1 NTM NPAS2 SALL1 EGFR MAPKAP1 SPRY2 MYOZ2 PSAT1 TNFSF18 UQCR11 NMT2 CCBE1 LTBP3 MCL1 PDP1 ITGB1 DCLK2 ROMO1 SPP2 SDK1 KPNA2 MECOM DCN RNF19B TSPAN5 USP10 RBPMS GATAD2A ADRB2 IER5L LIMD1 TNFRSF11B MFHAS1 NF2 DDR2 NMT1 GATAD2B SPRED2 PALM2AKAP2 RAI14 MAP4K3 HSD3B7 ETV4 TRIO NIBAN2 AOX1 KAZN COL6A3 NCOR2 KICS2 NCAM2 SLC17A3 SCIN TRAP1 SLCO4A1 SHB TEX44 GJD4 HIF1A FGF18 SMAD6 MSN BPGM NRP2 ELK3 DPH6 CAV2 DNAJB6 MAPKBP1 CUL2 HRH1 PDE4DIP PLXNB2 SPEN TBCD NUAK2 LITAF HNRNPF DMD ANXA2 TRIM8 TGFBI HSPA1L KCNS1 ATXN1 COPB1 RFX8 LMNA SCD PIP4K2A BAG3 AP3D1 SCARB1 SLC8A1 CLIC4 RARA APOLD1 IBA57 TCIM BCAR3 CAB39 SEPTIN9 MNMIP1 SMG6 RUNX1 OSMR CD274 GNG12 ATF4 ZFHX3 NEMP1 DAP TEAD1 NACC2 BASP1 ZCCHC8 DCP2 SHCBP1L TSC22D2 PDLIM1 POSTN CASS4 NCS1 DCBLD2 SDC1 SNX16 ROBO1 CREB5 ARHGEF28 GALNT15 MAL CHRNB3 YAP1 PDK4 COBLL1 AFF3 INHBA MB21D2 IKBKE NAA25 KYAT1 TRUB1 GNB1 CDC42EP3 PHLDB2 DLG2 PTK2 SEC14L1 EFEMP1 CDC42SE2 BCL9 MEMO1 MYG1 TRIM45 ANKRD55 METTL9 CDKN2B DENND2A ANKRD28 NFIX SOCS2 SBNO2 CFLAR RAB8A GBF1 RTN4IP1 HK2 MSRB3 CUEDC1 HNRNPL ATP2A2 DOCK2 SPAG17 GSG1 ARID1A MAP4K4 RPS15A TTLL11 TP63 PARP11 GLIS3 MUSK SPCS3 PTPN1 CABLES1 RPL32 ARHGAP24 NOL10 SMARCC1 ADAM12 APBB2 ADGRG6 NTMT1 NR2F2 SLC38A4 GDA KCNIP3 SAP30BP DLC1 RAD51B KEAP1 VGLL4 RPL22L1 MCU PLS3 PRKD3 FOXP1 ABLIM3 ATF5 RAB3B EOMES DDX47 NNMT LRRC17 PACS2 NDUFV2 TLE1 PCED1B ID3 KCNU1 NRG1 UACA RNF4 DDIT4 IGFN1 ANXA9 FBXW11 GPR137 ZNF462 FOXK2 PEDS1 GADD45A INPP4B PPFIBP1 ZNF692 MDM4 WDR25 KCNMA1 ANXA1 CELF1 DOCK5 OR1F1 G6PC3 TDRD3 PLCH1 MID1 CLTC PYGB ITGBL1 LOX EBF2 JUN RBFOX2 SPC24 PRSS3 TNS3 RARRES1 PPP1R17
Column: ADVS-10-2304638-s002.xlsx-Table_S1_SEs_of_OCCC_OC-Nearest_Ensembl
Caption: including 1651 in HGSOC, 1038 in OCCC, and 744 in OEC (Figure 1B; Table **S1**)  Supporting Information  Click here for additional data file

Genes (668): SALL1 HNF1B DENND2A KEAP1 KYAT1 PSG7 GJA1 ATXN7L1 ST3GAL6 RPP38 TENM2 MNMIP1 MGLL ANXA1 SDK1 PRKD3 RGMB BAZ1B LPIN2 CDC42EP3 SCARB1 ATF5 DIP2B TUBB6 IKBKB CAV1 PPFIBP1 SHCBP1L VEGFC SASH1 RGS1 ACACA CABLES1 RPS25 OR51B4 ALCAM PIP4K2A CCDC190 WWTR1 MAP3K14 GJD4 APOLD1 KLF2 LAMB1 CHRNB3 NDUFV2 FRMD4A RAD51B UQCR11 MLPH COL6A3 TMSB10 CLTC WWOX ANTXR2 TRPM3 MBP NAV1 FGF5 SPRY1 ZNF789 BAG3 SBNO2 TNFSF18 NCOR2 MED15 SPP2 FGD4 SEC14L1 EEF2K SPAG17 MADCAM1 STN1 LOC728392 MYG1 NMBR MAPKAP1 ZNF398 CASS4 ANXA9 YTHDF3 TP53BP2 RPL32 APBB2 CAPN2 BICC1 DAP KCNIP3 TK2 ROMO1 IER5 SLC17A3 DNMBP AOX1 EOMES SLC16A6 DMD ZNF41 CTSB MACF1 SPCS3 OSMR KCNMA1 LTBP3 RNF4 SOCS2 ATG7 CSGALNACT1 CALM2 EEF1A1 ARHGAP22 EIF4B NMT2 ADGRV1 DUSP6 RPS15A LAMC1 ASAP2 ENPP1 AFAP1L1 ERRFI1 DNAJB6 CREB1 TBC1D5 OLIG3 PXN SSH2 SYNJ2 ITGBL1 EBF2 NPAS2 PDGFC BTC EGFR KCNU1 ARSJ NCAM2 REPIN1 OPA3 HMOX1 TSPAN14 PLXNA4 TKT ASB7 SLC8A1 XRRA1 SMAD6 ANKRD18B GSG1 CUL2 RBM47 ELOA GBE1 ZNF462 IBA57 CLDN23 USP22 SLC2A1 EFEMP1 PRKAG2 PBX3 PTCD2 GLI2 MEIS2 PARP11 SMIM19 COL21A1 ARHGAP35 COL13A1 WWC1 SIPA1L3 SH2B3 NPEPPS P3H2 BMPR1B RPL22L1 EPB41L3 FOXP1 ITGB1 PLEKHA2 NMT1 TRIM8 ANKRD28 PLAT ITGB3 CDCP1 TRIM55 RBFOX2 OSBPL3 ARMC9 NMNAT2 CCBE1 POU1F1 SDCCAG8 NFKBIZ SRGAP2B MYOF NFIX TBC1D23 FAM9B QSOX1 TRAM2 EMP1 CRYZ CDKL1 KPNA2 ATP6V0A1 ACTN4 CARD10 BIVM-ERCC5 NEDD4 IER5L REPS1 TBCD MGAT1 FZD1 NOTCH2NLB ETV4 TOM1L2 MET PRRC2B LRRC17 MSRB3 MB21D2 ZCCHC8 SNX16 ZBTB4 ABLIM3 DDX10 CREB5 STK40 RARA DLC1 NRP2 ALKBH5 SPRED2 ANPEP ARPC5L TRAP1 ANK3 SPEN ANXA2 FGF1 PDP1 NME4 FAT1 RNF19B CPS1 STAM OGA SZRD1 MOK TGM2 BCAR3 HMGN4 CHORDC1 WDR25 LRTM2 OAZ1 MCL1 CLIC4 DLG2 CCDC80 PSG5 DAPK1 MAL RUNX1 GBF1 DPH6 SAP25 PYGB TTLL11 FEZ2 PLXNB2 VEZF1 CAV2 KLF7 RRAS2 GADD45A RREB1 FEZF2 TP63 ZSWIM6 GALNT2 REP15 ZDHHC7 HIVEP3 COL26A1 CUEDC1 ADAMTS6 ASCC1 SLC4A7 MYO10 NIBAN2 UBE2V1 DOCK5 RTN4IP1 PFDN1 ELK3 ME3 SAP30BP FGF18 SMG6 MMP16 CFLAR LPP PTK2 GPAM ARHGAP29 CCDC8 SQSTM1 SLF2 ANKRD55 TNS3 MKNK2 SPATS2L ABCC4 POC5 MECOM TNRC6A GNB1 NEK6 BTRC SPIDR SCHIP1 RCOR1 PLOD2 SLC38A4 CAAP1 NAA20 FZD4 MOSMO KLHL13 DCP2 SEPTIN2 GPRIN3 OR1F1 NNMT PDCD1LG2 PTP4A2 DDIT4 MITF RRP15 RASSF8 RAB8A RARB CLDN16 PRSS3 ATP9A JMJD1C QPRT HMGA1 IKBKE GALNT4 SPC24 PTPN1 KRR1 ARMCX2 DYNC2I2 SUCLG2 TOP1 JUN SRSF3 CRIM1 HDAC9 FBXW11 ADRB2 KCNH3 NTM DUSP5 PHF1 IER3 MYL12B EPAS1 TXNRD1 RBPMS EGLN1 MYLK MEAK7 G6PC3 PTPN3 NF2 SOCS3 ARHGAP18 PACS2 INPP4B PIK3R1 CCND2 NRP1 NRIP1 PRPF40A TNFRSF11B FILIP1L PDE1C SEMA4B ADAM12 PITPNB STX10 MYH15 FST YAP1 NUAK2 TGFBI ZBTB38 USP10 PEG10 BZW1 MID1 HIVEP2 COPB1 BCL9 LASP1 ZFHX3 STPG4 PHLDB2 SDC1 KAZN PEDS1 NOX4 YY1 PCED1B SH3RF1 PLS3 ROBO1 FRMD6 DCN DCLK2 TSC22D2 HNRNPC HSD3B7 GLS SCIN BASP1 CDK6 MTCL1 SAMD4A RDH10 ADAMTSL1 TMSB4X SACK1C P2RY6 GLIS3 MUSK LITAF NTMT1 PFKP PPARD MYH9 ARID1A PTX3 SP1 DDX47 RSU1 EID1 TOX2 CDKN2B CMTM7 VAV3 KCNS1 ARHGAP24 TRERF1 TIMP3 CDH5 YWHAG ABHD2 SEMA3C UACA DDAH1 STK39 NR2F2 ARID3B IGF2BP1 KCTD5 DCBLD2 TRUB1 PDK4 PARD3 TRPS1 CDC42SE2 CFAP126 ITGA2 RND3 CLMP RCOR2 BTN3A2 ATP11A TRIM44 MAP4K3 MAPKBP1 RAI14 NPLOC4 PDLIM1 SMAD3 KANK1 EVA1A ADGRG6 TMEM170B LIMD1 NKX2-6 SPIRE1 ATP2B4 CLCF1 RUSC2 HNRNPF ABL1 MYEOV METTL9 KCNJ15 SPRY2 RAB8B GATAD2B POSTN BCOR C1orf105 CFAP54 MRPL33 VCL MTAP GNPNAT1 NOP53 CSNK1A1 TSC22D3 FBP1 NRG1 RAB3B NOTCH2NLC CD274 FOXK2 ITPRID2 SGCE PSAT1 TRIM45 FERMT2 NCEH1 LACTB TGFBR2 ZNF692 HSPA1L NACC2 KCTD4 MAP4K4 CHAC1 AP3D1 HRH1 POMZP3 SMARCC1 HK2 RANGAP1 CXCL8 TRIO NFIB IGFN1 LRRFIP2 NOTCH2NLR MEMO1 INHBA NEMP1 HAS3 HNRNPL FKBP1A NFIC ATP2A2 SPTBN1 ADAMTS12 VXN GATAD2A PKIA RBM15B EFNA5 SLC25A51 SEMA3D FNDC3B ANO10 DGAT2 SMURF2 INSYN2B SLC29A2 ZNF608 BLK MFHAS1 DDR2 SEPTIN11 LOX CARM1 GNG12 GDA NOTCH2 PLCH1 EIF3B ATF4 NAA25 CDC50B LMNA KLF6 FAM171A1 TLE1 SCD CDH13 MDM4 PTGES3 RFX8 SSBP4 KICS2 RIN2 TCP11 HIF1A VGLL4 DST MSN SLIT2 PALM2AKAP2 WDFY2 SEPTIN9 HAVCR1 NCS1 TEX44 DKK3 BPGM CD59 DUSP26 TSPAN5 DLGAP1 GALNT15 PDE4D FLNB MCU TDRD3 SULT2B1 SNRPA TEAD1 IRF2BP2 FLYWCH2 CELF1 PCDH10 RASSF10 NOL10 SLCO4A1 AFF3 CFAP251 METTL2B CCDC12 COBLL1 MEOX2 CD24 LRATD2 PLXNA2 PTPN14 FASLG FAM133B MMP23B ATXN1 ALG10B DOCK2 PTPRJ TCIM ARHGEF28 COLEC12 RUNX2 CAB39 SCAND1 GPR137 MYOZ2 PDE4DIP SHB ID3 SLC25A19 PPP1R17 RARRES1
Column: ADVS-10-2304638-s002.xlsx-Table_S1_SEs_of_OCCC_OC-Gene_Name
Caption: including 1651 in HGSOC, 1038 in OCCC, and 744 in OEC (Figure 1B; Table **S1**)  Supporting Information  Click here for additional data file

Paper: PMC10625120 (part 1 of 2)
